Paper: PMC9338059 (part 2 of 4)
Source: Rummagene, which extracts columns of genes from supplementary tables. Genes are given as human symbols even where the study used another organism, and not in the table's order.

Column: 41598_2022_16557_MOESM2_ESM.xlsx-Proteome_52C-protName
Caption: protein hits with changes in either thermal stability and/or abundance (Fig. 1F, Supplementary Table **S1**)  Supplementary Table S1
Genes (2434): AAK1 AAMDC AAMP ABCC4 ABCE1 ABCF1 ABCF2 ABCF3 ABI1 ABI2 ABL1 ABL2 ACAA1 ACACA ACAD8 ACAD9 ACADM ACADS ACAP2 ACAT1 ACBD3 ACBD7 ACE ACLY ACOT7 ACOT8 ACOT9 ACOX1 ACSL1 ACSL3 ACSL5 ACSM3 ACSS2 ACTA1 ACTB ACTC1 ACTG1 ACTL8 ACTN1 ACTN2 ACTN3 ACTN4 ACY1 ACYP1 ADA ADAM9 ADAR ADAT2 ADAT3 ADD1 ADD2 ADH5 ADK ADNP ADPGK ADPRH ADRM1 AFF1 AFF4 AGAP1 AGAP3 AGFG1 AGL AGO1 AGO2 AGO3 AGO4 AGPS AGTRAP AHCTF1 AHCY AHSA1 AHSP AIDA AIFM1 AIFM2 AIMP1 AIMP2 AIP AKAP1 AKAP8 AKR1C3 ALDH18A1 ALDH2 ALDH5A1 ALDOA ALDOB ALDOC ALG2 ALMS1 ALYREF AMFR AMPD2 AMPD3 ANAPC16 ANAPC5 ANK1 ANLN ANXA1 ANXA11 ANXA2 ANXA3 ANXA5 ANXA6 ANXA7 AP1B1 AP1M1 AP1M2 AP1S1 AP2A1 AP2A2 AP2B1 AP2M1 AP2S1 AP3B1 AP3B2 AP3D1 AP3S1 AP4B1 APC APEH APEX1 APH1A API5 APLP2 APMAP APOBEC3H APOBR APOC1 APOE APOL2 APOO AQR ARCN1 ARF1 ARF3 ARF4 ARF5 ARF6 ARFGEF1 ARHGAP45 ARIH2 ARL1 ARL2 ARL3 ARL8A ARL8B ARMC1 ARMC6 ARMC8 ARNT ARPC2 ARPC3 ARPC4 ARPC5 ARRB1 ARRB2 ASAH1 ASAP1 ASF1A ASH2L ASNS ASPH ATAD5 ATE1 ATF1 ATF2 ATF7 ATF7IP2 ATG13 ATG2B ATG3 ATG5 ATG9A ATN1 ATOX1 ATP4A ATP5F1E ATP5MG ATP5MK ATP5PD ATP5PF ATP5PO ATP6V0A1 ATP6V1D ATP6V1F ATRX ATXN10 ATXN2 AURKA AURKB AVEN AVL9 B3GALT4 BACH1 BAG2 BAG3 BAG4 BAG6 BAK1 BANF1 BAP1 BAX BAZ1B BBC3 BBX BCAP29 BCAP31 BCAR1 BCAS3 BCAT1 BCAT2 BCCIP BCL7A BCL7B BCL7C BCL9L BCOR BCR BDH2 BECN1 BEX3 BEX4 BICD2 BID BIRC6 BLM BLMH BLVRB BMP2K BMS1 BNIP1 BNIP3 BOD1 BOLA2 BOLA3 BOP1 BPHL BPNT1 BRAF BRCC3 BRD3 BRD4 BRD8 BROX BSDC1 BTAF1 BTD BTF3 BUB1B BUB3 BUD13 BUD31 BZW1 BZW2 C12orf57 C1QBP C1orf116 C2CD5 C6orf58 C9orf78 CAAP1 CAB39 CADM3 CALB1 CALD1 CALM1 CALM2 CALM3 CALR CALU CAND1 CAND2 CANT1 CAP1 CAP2 CAPG CAPS2 CAPZB CARF CARM1 CASC3 CASP2 CASP3 CASP6 CBFA2T3 CBL CBLB CBS CBX2 CBX3 CBX5 CCAR1 CCAR2 CCDC6 CCDC9 CCN6 CCNA2 CCNB1 CCNB2 CCNC CCNH CCNK CCNT1 CCNY CCP110 CCT6A CCZ1 CCZ1B CD2AP CD320 CD47 CD55 CD59 CD63 CD81 CD99 CDC16 CDC23 CDC27 CDC37 CDC40 CDC42 CDC42EP4 CDC5L CDC73 CDCA2 CDCA3 CDK1 CDK12 CDK2 CDK4 CDK5 CDK6 CDK7 CDK9 CDV3 CDYL CEBPB CEBPZ CECR2 CELF1 CELF2 CENPC CENPF CENPU CENPV CEP76 CEP85 CETN1 CETN2 CETN3 CFDP1 CHAC2 CHAF1A CHAF1B CHCHD4 CHD3 CHD4 CHD5 CHEK1 CHERP CHID1 CHMP5 CHTOP CIAO1 CIB1 CINP CIRBP CISD1 CISD2 CIZ1 CKAP2 CKAP5 CKLF CLCC1 CLCN7 CLDN1 CLIC1 CLIC4 CLINT1 CLIP1 CLIP2 CLN5 CLP1 CLPB CLPP CLPX CLSPN CLU CMBL CMC1 CMC2 CMC4 CMPK2 CNBP CNDP2 CNN1 CNN2 CNNM3 CNOT1 CNOT2 CNOT3 CNOT4 CNOT9 CNPY2 CNPY3 CNPY4 CNST COA3 COA4 COA6 COA7 COASY COIL COMT COPA COPB1 COPB2 COPE COPG1 COPG2 COPRS COPS4 COPS5 COPS6 COPS7A COPS7B COPS8 COPZ1 COQ8A COQ9 CORO6 CORO7 COTL1 COX17 COX19 COX20 COX5A COX5B COX6C CPNE1 CPNE3 CPSF1 CPSF2 CPSF3 CPSF6 CPSF7 CPT1C CPT2 CPVL CRCP CREB1 CRIP1 CRIPT CRK CRKL CRLF3 CRPPA CRTAP CRTC2 CSDE1 CSE1L CSK CSN2 CSN3 CSNK2B CSRP1 CSTF1 CSTF2 CSTF3 CTAG2 CTBP1 CTBP2 CTCF CTCFL CTDP1 CTH CTIF CTSA CTSV CTU2 CUL1 CUL2 CUL3 CUL4A CUL4B CUL5 CUTA CUTC CWC15 CWC25 CWF19L1 CXXC1 CYCS CYREN DBNL DBR1 DCAF1 DCAF6 DCAF7 DCK DCPH1 DCPS DCTD DCTN1 DCTN2 DCTN3 DCTN4 DCTN5 DCTN6 DCUN1D1 DCUN1D2 DCUN1D5 DCXR DDAH2 DDB1 DDB2 DDHD2 DDI2 DDOST DDTL DDX1 DDX17 DDX18 DDX21 DDX23 DDX24 DDX27 DDX3X DDX3Y DDX4 DDX41 DDX42 DDX46 DDX47 DDX49 DDX5 DDX50 DDX56 DDX59 DDX6 DECR1 DEK DERL1 DET1 DFFA DHFR DHRS4 DHRS7 DHX15 DHX16 DHX29 DHX36 DHX38 DHX57 DHX8 DHX9 DIDO1 DIP2B DIS3 DKC1 DLD DLG1 DLG2 DNAAF10 DNAJC19 DNM1L DNM2 DNMT1 DNPEP DNPH1 DPH1 DPH2 DPH3 DPH5 DPH7 DPP3 DPP7 DPP8 DPP9 DPY30 DR1 DRAM2 DRG1 DRG2 DSG2 DTD1 DUS3L DUS4L DUT DVL2 DVL3 DZIP3 E4F1 EAPP EBNA1BP2 EBP ECH1 ECI1 ECI2 ECPAS EDC3 EDC4 EDF1 EEA1 EEF1A1 EEF1B2 EEF1D EEF1G EEF2 EEFSEC EFHD1 EFHD2 EFNB1 EGLN1 EHBP1 EHD1 EHD2 EHD3 EHD4 EHMT1 EHMT2 EIF1 EIF1B EIF2A EIF2D EIF3A EIF3B EIF3C EIF3E EIF3G EIF3H EIF3I EIF3J EIF3K EIF3L EIF3M EIPR1 ELAVL1 ELF1 ELF2 ELOA ELOB ELOC ELOF1 ELP1 ELP2 ELP3 ELP4 ELP5 ELP6 EMC1 EMC10 EMC4 EMD EMG1 ENAH ENSA EP300 EPCAM EPN1 EPN2 EPN3 EPS15 ERAP1 ERBIN ERCC2 ERH ERMP1 ERO1A ERO1B ERP29 ERP44 ESF1 ESPN ESS2 ESYT1 ETFA ETFB ETHE1 ETNK1 EVL EWSR1 EXOC4 EXOC6 F11R FABP5 FABP6 FAF1 FAHD1 FAS FBLL1 FBXO22 FBXO3 FBXO5 FBXO6 FBXW9 FCHO1 FCSK FDPS FDX1 FEM1B FEN1 FEZ2 FHL3 FHOD1 FKBP2 FKBP3 FKBP4 FKBP5 FKBP7 FKBP8 FKBP9 FKBPL FLII FLNA FLNB FLNC FLOT1 FLOT2 FMC1 FN3K FNBP4 FNTA FOXK1 FOXO1 FOXO3 FOXO4 FOXO6 FPGT FSCN1 FTO FUBP1 FUBP3 FUS FXN FXR1 FXYD5 FZD6 G3BP1 G3BP2 G6PD GAA GAB2 GABPA GAGE1 GAGE4 GAGE5 GAGE6 GAGE7 GAK GALC GALE GALK1 GALK2 GALM GALNS GALT GAN GANAB GATA1 GATA2 GATC GATD3 GCAT GCC2 GCDH GCHFR GCN1 GCSH GDPD1 GFAP GFM1 GFPT1 GFPT2 GGA1 GGCT GGH GGPS1 GGT1 GHITM GID8 GINS3 GINS4 GIPC1 GIT1 GLA GLI1 GLOD4 GLRX3 GLTP GMDS GMEB1 GMEB2 GMFB GMFG GMPPA GMPPB GMPR GMPR2 GNA13 GNAI1 GNAI2 GNAI3 GNAL GNAO1 GNAQ GNAS GNAT1 GNAT2 GNAT3 GNB1L GNE GNL1 GNPNAT1 GNS GOLM1 GOLT1B GON7 GOSR1 GOSR2 GPBP1 GPD1L GPD2 GPHN GPKOW GPN1 GPN3 GPS2 GPX4 GRB10 GRB2 GRHPR GRIN1 GRN GRWD1 GSE1 GSK3A GSK3B GSKIP GSPT2 GSTK1 GSTM1 GSTM2 GSTM3 GSTM4 GSTM5 GSTO1 GSTP1 GSTT1 GSTZ1 GSX1 GTF2I GTPBP4 GTSE1 GTSF1 GYS1 H1-10 H2AX H2AZ1 H2AZ2 H2BC12L HABP2 HACD3 HACL1 HACL2 HADHA HADHB HAGH HAT1 HAUS1 HAUS6 HAUS7 HAUS8 HBB HBD HBE1 HBG1 HBG2 HBS1L HBZ HCCS HCFC1 HCLS1 HDAC1 HDAC2 HDAC3 HDAC6 HDAC7 HDDC2 HDDC3 HDGF HDHD2 HDHD3 HEBP1 HEBP2 HELZ HEMGN HEMK2 HEPH HERC1 HERC4 HEXA HEXB HGH1 HIBCH HIC2 HINT1 HINT2 HINT3 HK1 HK2 HK3 HKDC1 HLTF HM13 HMGB1 HMGB2 HMGB3 HMGCL HMGN1 HMGN2 HMGN3 HMGN4 HMGN5 HMOX2 HNRNPC HNRNPD HNRNPF HNRNPK HNRNPL HNRNPM HNRNPR HNRNPU HOOK3 HPCA HPRT1 HSBP1 HSD17B10 HSDL1 HSDL2 HSF1 HSPA9 HSPB1 HTRA2 HUS1 HUWE1 HYOU1 HYPK IBTK ICA1 ICAM1 ICAM2 IDE IDH3A IDH3B IDH3G IDI1 IDI2 IFI30 IFT27 IGBP1 IGF2R IGLL1 IGLL5 IKBKG IKZF1 IKZF2 IKZF3 IL16 IL18 IL3RA ILF2 ILF3 IMPA1 IMPA2 INPPL1 INTS11 INTS12 INTS7 INTS9 IPO11 IPO5 IPO7 IPO9 IRAK4 IRF3 IRGQ IRS2 ISCA2 ISOC1 ISOC2 IST1 ISY1 ISYNA1 ITGAM ITM2B ITPA IWS1 JAGN1 JUNB JUND KAT7 KAT8 KCMF1 KCTD2 KCTD3 KCTD5 KCTD9 KDM1A KDM3B KDM8 KEAP1 KHDC4 KHK KHSRP KIF11 KIF15 KIF1A KIF23 KIF2A KIF2C KIF4A KIF5A KIF5B KIF5C KIFAP3 KLC1 KLC2 KLC3 KLC4 KLF1 KMT2A KMT2C KMT2D KMT2E KNL1 KNSTRN KPNB1 KRI1 KTN1 KYAT3 KYNU LACTB LAGE3 LAMB1 LAMP1 LAMP2 LARP1 LARP4 LASP1 LBHD1 LBR LCMT1 LCOR LDAH LDB1 LDB2 LDHA LDHAL6A LDHB LDHC LEMD2 LEMD3 LENG1 LEO1 LETM1 LETM2 LHPP LIAS LIMA1 LIMD1 LIMD2 LIMS1 LIMS2 LIMS3 LIN9 LMAN1 LMAN2 LMNA LMNB1 LMNB2 LMO2 LMTK2 LOC102724197 LRBA LRIG2 LRWD1 LSM12 LSM2 LSM3 LSM4 LSM6 LSM8 LSR LTBP4 LTV1 LUC7L LUZP1 LYAR LYL1 LYRM1 LYRM2 LYRM4 LYVE1 LZIC MACF1 MAEA MAFF MAGOHB MAIP1 MAK16 MANBA MANF MAP1A MAP1B MAP1S MAP2 MAP4 MAP7 MAPK1 MAPK3 MAPT MARK2 MARK3 MAST1 MAST2 MAST3 MAST4 MASTL MAT2B MATR3 MAVS MAX MAZ MBD1 MBD3 MBD4 MBNL1 MBNL2 MBOAT7 MCCC1 MCCC2 MCFD2 MCL1 MCM2 MCM3 MCM4 MCM5 MCM6 MCM7 MCMBP MCTS1 MDC1 MDN1 MEAF6 MECP2 MECR MED1 MED10 MED15 MED16 MED18 MED21 MED22 MED24 MED25 MED26 MED28 MED29 MED30 MED4 MED7 MEF2A MEF2C MEMO1 MEPCE MESD MFAP1 MFSD1 MGME1 MGRN1 MGST2 MGST3 MIA2 MICU1 MIEN1 MIER1 MIF MILR1 MINK1 MIPEP MIS12 MITF MKLN1 MLEC MLLT1 MLLT10 MLX MMAB MMS19 MNS1 MOB1A MOB1B MOCS1 MON1B MORC3 MOV10 MPHOSPH10 MPI MPP2 MPZL1 MRE11 MRGBP MRI1 MRM1 MRM3 MRPL58 MRTFA MRTFB MS4A3 MSH2 MSH3 MSH6 MSI2 MT-CYB MT1A MT1G MT1H MT1X MTA2 MTA3 MTBP MTCH1 MTCH2 MTDH MTFP1 MTFR1 MTHFS MTMR2 MTPN MTREX MTX1 MXRA7 MYADM MYCBP MYDGF MYH10 MYH14 MYH6 MYH9 MYL1 MYL3 MYL4 MYL6 MYL6B MYL9 MYLK MYLK3 MYO1D MYO6 MYOCD MYZAP MZT2A MZT2B N4BP1 N4BP2 NAA10 NAA11 NAA15 NAA16 NAA25 NAA30 NAA50 NACA NADK NAGA NAGK NAGPA NAMPT NANP NASP NBDY NBN NCBP1 NCBP2 NCEH1 NCOA1 NCOA3 NCOA6 NCOA7 NCOR1 NCOR2 NDE1 NDOR1 NDRG2 NDRG3 NEBL NEDD1 NEDD4 NEDD8 NEK9 NELFA NELFE NEMF NENF NEURL1 NFIC NFS1 NFU1 NFX1 NFYA NFYB NFYC NGLY1 NGRN NHEJ1 NIBAN1 NID1 NIN NIP7 NIPBL NISCH NIT1 NIT2 NKAP NLE1 NLRP2 NLRP3 NMD3 NME1 NME2 NMI NMT1 NMT2 NOB1 NOL11 NOL12 NOL3 NOL7 NOL8 NOLC1 NOM1 NOMO1 NOMO2 NOMO3 NONO NOP14 NOP16 NOP2 NOP53 NOP56 NOP58 NOS1 NPAT NPC1 NPC2 NPLOC4 NPM1 NPM3 NPRL3 NPTN NQO1 NQO2 NR2C2 NRBF2 NRBP1 NRDC NSDHL NSF NSRP1 NSUN2 NSUN4 NSUN5 NT5C3A NTMT1 NTPCR NUBP1 NUBP2 NUBPL NUCB1 NUCB2 NUCKS1 NUDC NUDT16L1 NUDT21 NUDT3 NUDT4 NUDT5 NUDT6 NUDT9 NUFIP2 NUMA1 NUMB NUP35 NUP37 NUP42 NUP43 NUP50 NUP54 NUP58 NUP62 NUP85 NUP93 NUP98 NUSAP1 NUTF2 OARD1 OAT OGA OGDHL OGFR OGT OLA1 OPA1 OPTN OR4F3 ORC2 OS9 OSBP OSGEP OTUB1 OTUD4 OTUD5 OXA1L OXR1 OXSM OXSR1 P3H1 P4HA1 P4HB PA2G4 PAAF1 PABPC1 PABPC3 PABPC4 PABPC5 PABPN1 PACS1 PAFAH1B1 PAGE1 PAGR1 PAIP1 PAK1 PAK2 PAK4 PALM PAM16 PANK2 PANK4 PARK7 PARN PARP1 PASK PATL1 PAWR PAXX PBDC1 PBK PBX2 PCBP1 PCBP2 PCBP3 PCCA PCCB PCF11 PCLAF PCM1 PCNA PCNP PDCD4 PDCD5 PDCL3 PDE12 PDIA3 PDIA4 PDIA5 PDIA6 PDK3 PDPK1 PDPR PDRG1 PDS5A PDS5B PDXK PEA15 PEAK1 PEBP1 PELP1 PEPD PER3 PEX14 PEX19 PEX6 PEX7 PFDN1 PFDN2 PFDN4 PFDN5 PFDN6 PGAM1 PGAM2 PGAM4 PGAM5 PGK1 PGK2 PGM2 PGM3 PGM5 PGP PHAX PHB1 PHB2 PHF14 PHF2 PHF23 PHF3 PHF5A PHF6 PHGDH PHPT1 PHRF1 PI4KB PIMREG PIN1 PIN4 PINX1 PIR PJA2 PKP3 PKP4 PLCB3 PLCG1 PLCH1 PLCL1 PLCL2 PLD3 PLEC PLIN1 PLIN2 PLIN3 PLK1 PLOD1 PLOD2 PLOD3 PLP2 PLRG1 PML PMM2 PMPCB PMS2 PNISR PNKD PNPO PNPT1 PODXL POGZ POLDIP3 POLR1C POLR1D POLR1G POLR2A POLR2B POLR2C POLR2G POLR2I POLR2J POLR3C POLR3D POLR3E POLR3F POLR3G POLR3H POLR3K POMC POMP POP1 POP4 POTEE POTEF POTEI POTEJ PPCS PPDPF PPIA PPIB PPID PPIE PPIF PPIG PPIH PPIL1 PPIL3 PPIL4 PPIP5K1 PPIP5K2 PPM1A PPM1B PPM1E PPM1F PPM1G PPM1H PPME1 PPOX PPP1CA PPP1CB PPP1R12A PPP1R13L PPP1R2 PPP1R3A PPP2R1A PPP4C PPP4R1 PPP4R2 PPP5C PPP6R1 PPP6R2 PPP6R3 PPT1 PPWD1 PQBP1 PRCC PRDX1 PRDX2 PRDX3 PRDX4 PRDX5 PRDX6 PREB PREP PRKDC PRKRA PRMT1 PROCR PRPF18 PRPF19 PRPF3 PRPF31 PRPS1 PRPS1L1 PRPS2 PRR12 PRR3 PRRC1 PRSS8 PSIP1 PSMA8 PSMD1 PSMD2 PSMD3 PSMD4 PSMD5 PSMD6 PSMD7 PSMD8 PSMD9 PSME1 PSME2 PSME3 PSME4 PSMF1 PSMG1 PSMG2 PSMG3 PSPC1 PSRC1 PTAR1 PTBP1 PTBP3 PTER PTGES2 PTGFRN PTGR1 PTGR3 PTH PTK2 PTK7 PTMA PTMS PTPA PTPRA PTS PTTG1 PTTG2 PUDP PUF60 PUM1 PUM2 PURA PURB PURG PUS3 PUS7 PUS7L PWP1 PYCR2 PYGB PYGL PYGM PYM1 PYURF QDPR QSOX2 QTRT2 RAB10 RAB12 RAB13 RAB14 RAB15 RAB1A RAB1B RAB21 RAB23 RAB2A RAB2B RAB31 RAB35 RAB3D RAB4A RAB5A RAB5B RAB5C RAB6A RAB6B RAB6C RAB7A RAB8A RAB8B RAB9A RAB9B RABL6 RAC1 RAC2 RAC3 RACK1 RAD1 RAD21 RAD50 RAD51 RAD9A RAE1 RAF1 RAI1 RALA RALB RALY RAN RAP1A RAP1B RAP2A RAP2B RAP2C RB1 RBBP4 RBBP5 RBBP6 RBBP7 RBM10 RBM12 RBM14 RBM15 RBM17 RBM22 RBM24 RBM25 RBM27 RBM3 RBM33 RBM38 RBM39 RBM4 RBM42 RBM47 RBM48 RBM4B RBM5 RBM6 RBM8A RBMX RBP2 RBPJ RBX1 RC3H1 RCC1 RCC1L RCC2 RCCD1 RCN1 RCN2 RCN3 RDH14 REEP6 RENBP REPS1 RERE REST RFC1 RFC2 RFC3 RFC4 RFC5 RFESD RFK RFX1 RFX5 RFX7 RGPD1 RGPD2 RGPD3 RGPD4 RGPD5 RGPD8 RGS10 RGS11 RHEB RHOA RHOC RHOG RIDA RIF1 RILP RING1 RIOK1 RIOK2 RIOX1 RIOX2 RIPK2 RMDN3 RNASE8 RNF14 RNF25 RO60 ROCK1 ROCK2 RP9 RPA1 RPA2 RPAP1 RPAP3 RPE RPEL1 RPF2 RPIA RPL14 RPN1 RPN2 RPP14 RPP25 RPP30 RPP38 RPP40 RPRD2 RRAGA RRAGB RRAGC RRAGD RRAS RRAS2 RRBP1 RREB1 RRM1 RRP1 RRP15 RRP1B RRP36 RRS1 RSBN1 RSF1 RSL24D1 RSRC1 RSU1 RTCA RTCB RTF1 RTF2 RTN1 RTN2 RTN3 RTN4 RTRAF RUFY1 RUFY3 RWDD1 RWDD4 RXRA RXRB RXRG RYBP RYR1 S100P SAAL1 SAE1 SAFB SAFB2 SAP18 SAR1A SAR1B SARNP SART3 SASH1 SASS6 SATB2 SBDS SBNO1 SCAF8 SCAI SCLY SCP2 SCRIB SCYL1 SCYL2 SDC2 SDE2 SDHA SDSL SEC13 SEC63 SELENOH SELENOK SELENOS SEPHS2 SERF1A SERF2 SERPINF1 SESN2 SET SETD3 SF3A1 SF3A2 SF3A3 SF3B1 SF3B2 SF3B3 SF3B4 SF3B5 SF3B6 SFPQ SFXN1 SGF29 SGTA SGTB SHC1 SHPK SIAE SIN3A SIPA1 SIX5 SKA3 SKIC8 SKP1 SLC1A4 SLC30A1 SLIRP SLK SLTM SMAD4 SMAP1 SMAP2 SMC1A SMC2 SMC3 SMC4 SMIM7 SMNDC1 SMTN SMU1 SND1 SNF8 SNIP1 SNRPA SNRPD1 SNRPD2 SNRPD3 SNW1 SNX1 SNX12 SNX2 SNX27 SNX3 SNX5 SNX6 SNX8 SNX9 SOAT1 SOCS2 SOCS6 SON SOX1 SOX12 SOX7 SP1 SP100 SP3 SPAG1 SPAG7 SPAG9 SPART SPC24 SPCS2 SPECC1L SPEN SPG21 SPIN1 SPRY4 SPTBN1 SPTLC2 SRA1 SRCAP SREK1 SRF SRP14 SRP19 SRP54 SRP68 SRP72 SRPK1 SRPK2 SRPRA SRRM1 SRRM2 SRRT SRSF1 SRSF3 SRSF5 SRSF7 SRSF9 SRXN1 SS18L1 SSBP1 SSBP3 SSBP4 SSNA1 SSPN SSRP1 SSU72 STAG1 STAG2 STAM STAM2 STAT1 STAT3 STAU1 STAU2 STIM1 STIP1 STK10 STK11 STK24 STK25 STK26 STK3 STK38 STK4 STMN1 STMN2 STMN3 STMN4 STOM STRAP STRBP STRN STRN3 STRN4 STT3A STT3B STX7 STX8 SUGP1 SUGP2 SUMF2 SUMO1 SUMO2 SUMO3 SUOX SUPT4H1 SUPT5H SUPT6H SUPV3L1 SURF6 SVBP SYAP1 SYF2 SYK SYMPK SYNC SYNE2 SYNM SYNRG SYPL1 SZRD1 TACC1 TACC3 TADA3 TAF10 TAF15 TAF5 TAF6L TAF7 TAF8 TAL1 TAMM41 TARBP2 TASOR TBCA TBCC TBCD TBCE TBL1X TBL1Y TBL3 TBPL1 TBX22 TCAF1 TCEA1 TCF12 TCF20 TCF25 TCF4 TCHH TDRD3 TECR TERF2 TERT TES TFAM TFCP2 TFDP1 TFG TFR2 TFRC TGDS TGFB1 TGM2 TGM4 TGS1 THEM4 THOC2 THOC3 THOC5 THOC6 THOC7 THOP1 THYN1 TIA1 TIAL1 TIMM10 TIMM13 TIMM23 TIMM29 TIMM44 TIMM50 TIMM8B TIMM9 TIPIN TIPRL TJAP1 TJP2 TKFC TKT TLE1 TLE2 TLE3 TLE4 TLK1 TLK2 TLN1 TLN2 TMA16 TMA7 TMBIM1 TMCO1 TMED2 TMED7 TMED8 TMED9 TMEM9 TMF1 TMLHE TMOD1 TMOD2 TMOD3 TMUB1 TMX1 TMX2 TMX3 TMX4 TNIK TNPO1 TOE1 TOM1 TOMM22 TOMM34 TOMM40 TOP2A TOP3B TOR1A TOR1B TOR3A TOX TOX3 TOX4 TP53BP2 TP53RK TPD52 TPD52L1 TPD52L2 TPM1 TPM3 TPM4 TPMT TPP1 TPP2 TPR TPRKB TPT1 TPX2 TRAF2 TRAP1 TRAPPC14 TRIM24 TRIM28 TRIP10 TRIP12 TRIP6 TRIR TRMT1 TRMT11 TRMT1L TRMT61A TRPV2 TRUB1 TSFM TSN TSNAX TSR2 TSR3 TTC1 TTC19 TTC38 TTC4 TTYH3 TUFM TUT4 TWF1 TWF2 TWSG1 TXLNA TXLNB TXLNG TXNL1 TXNRD1 TXNRD2 TYRP1 TYW3 TYW5 U2AF1 U2AF2 U2SURP UAP1 UBA1 UBA3 UBA5 UBA6 UBAC1 UBAP2 UBB UBC UBE2F UBE2H UBE2I UBE2K UBE2M UBE2N UBE2O UBE2S UBE2T UBE3A UBE4B UBFD1 UBL4A UBL7 UBQLN2 UBR2 UBR4 UBR5 UBR7 UBTF UBXN1 UBXN4 UBXN7 UCHL3 UCHL5 UCK1 UCK2 UCKL1 UFC1 UFD1 UGDH UIMC1 UMAD1 UMPS UNK UPF1 UPP1 UQCC1 UQCC2 UQCR10 UQCRB UQCRC1 UQCRC2 UQCRH UQCRQ URM1 USE1 USF1 USF2 USO1 USP9X UTP15 UTP18 UTP4 VAC14 VAMP2 VAMP3 VAMP8 VAPA VAPB VASP VAT1 VBP1 VDAC1 VDAC2 VDAC3 VEZF1 VGLL4 VPS28 VPS29 VPS35 VPS36 VPS4A VPS4B VPS51 VPS72 VSIR VTA1 VTI1A VTI1B WAPL WASF2 WBP11 WBP2 WBP4 WDCP WDFY1 WDHD1 WDR1 WDR11 WDR12 WDR18 WDR26 WDR33 WDR36 WDR37 WDR4 WDR41 WDR43 WDR44 WDR45B WDR46 WDR47 WDR48 WDR5 WDR55 WDR6 WDR70 WDR73 WDR74 WDR77 WDR82 WDR89 WDR91 WIPF1 WIPF2 WIPF3 WIPI2 WIZ WNK1 WNK2 WNK4 XK XPO1 XPO4 XPO5 XPO7 XPOT XRCC3 XRCC5 XRCC6 XRN1 XRN2 XTBD1 XYLT1 YAF2 YDJC YIF1B YIPF3 YIPF4 YKT6 YLPM1 YRDC ZC3H4 ZC3H6 ZC3H8 ZC3HC1 ZCRB1 ZEB1 ZFP91 ZFPL1 ZFPM1 ZFR ZFTRAF1 ZFX ZFYVE19 ZMAT2 ZMIZ2 ZMPSTE24 ZMYM2 ZMYM3 ZMYM4 ZNF74 ZNRF2 ZPR1 ZYX

Column: 41598_2022_16557_MOESM6_ESM.xlsx-PhosphoResponseInProtein-protName
Caption: Supplementary Table S4. These 1573 responsive sites were identified on 600 proteins (Supplementary Table **S5**)  Supplementary Table S5
Genes (1077): AAGAB AAK1 AATF ABCF1 ABI1 ABL1 ACACA ACAP2 ACBD3 ACBD5 ACD ACLY ACSS2 ADAM12 ADAM9 ADAR ADD1 ADD2 ADNP ADRM1 AEBP2 AFF4 AGFG1 AGGF1 AHCTF1 AHI1 AKAP1 AKAP8 AKT1 ALDOA AMER1 AMFR AMPD2 ANK1 ANKS3 ANKS6 ANLN AP3B1 AP3B2 AP4E1 APBA2 APC API5 APTX ARAF ARCN1 ARFGEF2 ARNT ARRB1 ASAP1 ASXL2 ATAD5 ATF2 ATF7 ATF7IP ATG4B ATG9A ATN1 ATP7A ATRX ATXN2 AXIN1 BACC1 BAG3 BAG4 BAG6 BAP1 BAZ1A BAZ1B BAZ2A BBX BCCIP BCL10 BCL7A BCL7C BCL9 BCL9L BCOR BCR BICD2 BICRA BIRC6 BMI1 BMP2K BNIP2 BOP1 BPTF BRAF BRAP BRCA1 BRD1 BRD2 BRD3 BRD4 BRD8 BRIP1 BRMS1 BRPF1 BRPF3 BRWD1 BRWD3 BTAF1 BUB1 BUD13 C2CD5 C9orf78 CAP1 CARF CASC3 CASS4 CBARP CBFA2T3 CBL CBLB CBX1 CBX3 CBX5 CBX8 CCAR2 CCDC6 CCDC9 CCNB2 CCNK CCNL1 CCNT2 CCNY CCZ1 CD2AP CDC23 CDC26 CDC42BPA CDC42EP1 CDC42EP4 CDC45 CDK12 CDK13 CDK2 CDK7 CDR2L CDS2 CDT1 CDV3 CDYL CECR2 CENPA CENPC CENPF CENPU CEP55 CEP95 CERS2 CHAF1A CHAF1B CHD1 CHD2 CHD3 CHD4 CHD7 CHD8 CHD9 CHEK1 CHERP CHFR CIC CIRSR CKLF CLCC1 CLINT1 CLIP1 CLN3 CLSPN CLU CMTR1 CNOT2 CNOT3 CNOT4 COASY COG5 COIL COMT COPB2 COPRS CPAP CPEB4 CPSF2 CPSF4 CPSF6 CPSF7 CRK CRKL CRTC2 CSN3 CSTF3 CTR9 CTU2 CUL4B CUX1 CWC22 CWC25 CXXC1 DAXX DCAF8 DCP1A DCP1B DCUN1D5 DDA1 DDB2 DDI2 DDR1 DDX10 DDX20 DDX21 DDX23 DDX24 DDX41 DDX42 DDX46 DDX50 DDX51 DDX54 DDX59 DEK DENR DFFA DGCR8 DHX16 DHX29 DHX34 DHX36 DIDO1 DIP2B DKC1 DMXL1 DNM1L DNMT1 DNPH1 DOCK7 DOK1 DOT1L DPF3 DPH2 DSN1 DTD1 DTL DUS3L DUT DVL2 E2F3 E2F8 EAF1 EAPP EDC3 EDC4 EEF1B2 EEF1D EEF2 EEPD1 EHBP1 EI24 EIF2A EIF3B EIF3C EIF3D EIF3F EIF3G EIF3H EIF3J EIF3K ELF1 ELF2 ELF4 ELL ELL2 ELP1 EMD EME1 EMSY EP400 EPC1 EPN1 EPS15 ERBIN ERCC4 ERCC5 ERMP1 ESCO1 ESF1 ESRRA ESYT2 ETAA1 EVI5 EXO1 EXOC1 EZH2 FAF1 FAS FBXO4 FBXW9 FCHO1 FCHO2 FGD1 FHOD1 FKBP4 FKBP5 FLCN FLII FNBP1 FNBP4 FOXK1 FOXK2 FOXL2 FOXN3 FOXO3 FOXP4 FSCN1 FTO FURIN FUS FXR1 FXR2 FYRD1 G3BP1 G3BP2 GAB2 GAK GATA1 GATA2 GBF1 GCFC2 GCN1 GFI1B GFPT1 GGA3 GIT1 GLYR1 GMIP GNL1 GON4L GPHN GPKOW GRB10 GRB14 GRIN1 GRWD1 GSE1 GSK3A GTF2I GTPBP4 GTSE1 GYS1 GZF1 H1-10 HACD3 HCFC1 HDAC1 HDAC2 HDAC6 HDDC2 HDGF HELZ HEMGN HERC1 HEY1 HIC2 HIRA HMGA1 HMGN1 HMGN3 HMX3 HNRNPC HNRNPD HNRNPU HSF1 HSPB1 HUWE1 ICE1 ICE2 IFRD2 IFT46 IFT54 IKBKG IKZF1 IKZF2 IKZF3 IKZF4 ILF3 INF2 ING5 INPP5D INPPL1 INTS10 INTS9 IP6K1 IRAG2 IRS1 IRS2 ISCU ISL2 ISY1 ITGAM ITPRID2 ITSN2 IVNS1ABP IWS1 JUN JUNB KAT5 KAT6A KAT6B KAT7 KAT8 KCNH2 KDM1A KDM1B KDM2B KDM3A KDM3B KDM5A KDM6A KHDC4 KHSRP KIF11 KIF15 KIF1B KIF1C KIFAP3 KIZ KLC1 KLC2 KLF3 KMT2A KMT2B KMT2D KNL1 KNSTRN KRABD3 KRI1 KRR1 KSR1 LARP1 LARP4 LARP7 LAS1L LBR LCA5 LCOR LDB1 LEMD2 LEMD3 LENG8 LEO1 LIMA1 LIMK2 LIN37 LIN52 LIN54 LMNA LMNB1 LMNB2 LPIN1 LPIN2 LRBA LRCH4 LRWD1 LSM11 LSM12 LSR LTV1 LUZP1 LYL1 LYN LZTS2 MACF1 MADD MAGI3 MAK16 MAP1A MAP1B MAP1S MAP4 MAP7 MAPT MATR3 MAVS MAX MBD2 MBD4 MCM2 MCM3 MCM4 MCMBP MCRS1 MDC1 MDN1 MED1 MED12 MED14 MED24 MED26 MEF2A MEF2C MEPCE MFAP1 MGRN1 MIEF1 MIER1 MLF2 MLLT1 MLLT10 MLLT6 MLXIP MNX1 MON1B MORC2 MPHOSPH10 MPRIP MPZL1 MRE11 MRTFA MS4A3 MSH6 MTCL1 MTDH MTMR3 MYC MYH10 MYH9 MYLK MYLK3 MYO9B MYSM1 N4BP1 N4BP2 NAA10 NAA11 NAA15 NAA30 NAA38 NAB2 NAF1 NAGK NASP NAV2 NBAS NBN NCBP1 NCBP3 NCOA2 NCOA3 NCOA7 NCOR1 NCOR2 NDE1 NDEL1 NEDD1 NEK1 NELFA NELFE NEMF NF1 NFKBIB NFRKB NGDN NIPBL NISCH NKAP NKTR NMD3 NME2 NMT1 NMT2 NOB1 NOC2L NOL12 NOL4L NOL8 NOLC1 NOM1 NOP14 NOP2 NOP56 NOP58 NPAT NPM1 NR2C2 NR2F6 NRBP1 NRDC NSD1 NSD3 NSMCE3 NSMCE4A NSRP1 NSUN2 NSUN4 NUB1 NUBP1 NUCKS1 NUDC NUDT5 NUDT9 NUF2 NUFIP2 NUMA1 NUP35 NUP50 NUP88 NUP93 NUP98 OFD1 OGFR OSBP OSER1 OSTF1 OSTM1 OTUB1 OTUD4 OTUD5 OXR1 OXSR1 PA2G4 PABPC4 PACS1 PAF1 PAGR1 PAK1 PAK2 PAK4 PALM PARG PARN PARP12 PATL1 PBDC1 PBRM1 PCBP1 PCBP2 PCF11 PCM1 PCNA PCNP PDCD4 PDCD5 PDCL3 PDE4A PDIA6 PDS5A PDS5B PDZD8 PEA15 PELP1 PEX19 PGM2 PGM3 PHC1 PHC3 PHF10 PHF12 PHF14 PHF20 PHF23 PHF3 PHF6 PHIP PHRF1 PIAS1 PITX1 PJA2 PKN1 PKN3 PKP2 PKP4 PLRG1 PML PNISR PNKP POC5 POGK POGZ POLR1G POLR2A POLR2L POLR3C POLR3E POLR3G POP1 POP5 PPID PPIG PPIL4 PPIP5K1 PPIP5K2 PPM1F PPP1R12A PPP4R2 PPP6R1 PPP6R3 PRCC PRDM2 PRKDC PRPF3 PRR12 PRR3 PSD4 PSIP1 PSMD1 PSMD2 PSMF1 PTBP1 PTK2 PTK2B PTMA PTMS PTPN2 PUF60 PUM1 PUM2 PURB PWP1 QSER1 RAB8A RABL6 RAD18 RAD54L2 RAD9A RADIL RALY RARA RB1 RBBP6 RBM10 RBM12 RBM14 RBM15 RBM17 RBM20 RBM25 RBM26 RBM27 RBM33 RBM34 RBM39 RBM4 RBM5 RBM6 RBM8A RBMX2 RBP1 RBP2 RCC1 RCC2 RCOR1 RCOR3 RECQL5 REEP4 REPS1 RER1 RERE REXO1 RFC1 RFFL RFX3 RFX7 RGPD3 RGS12 RIC8A RIC8B RIF1 RILP RING1 RIOK1 RIOK2 RIOK3 RLF RMI1 RNF20 RNF4 RNPC3 RNPS1 RO60 RP9 RPA1 RPAP3 RPRD2 RPTOR RRBP1 RREB1 RRN3 RRP12 RRP15 RRP1B RRP36 RRP8 RSBN1 RSF1 RSRC2 RTF1 RTN4 RUNX1 RYBP SAFB SALL2 SAMD1 SART3 SASH1 SATB2 SCAF8 SCFD1 SCML2 SCRIB SDE2 SEC62 SEC63 SENP3 SENP6 SENP7 SET SETD2 SETD5 SETX SF3A1 SF3A3 SF3B2 SGK3 SGTA SHB SHC1 SIN3A SIPA1 SIX4 SIX5 SKA3 SLBP SLF2 SLIRP SLK SLTM SLU7 SMAP2 SMC1A SMC3 SMC4 SMC5 SMG1 SMG6 SMIM1 SMTN SNAI1 SNIP1 SNRK SNTA1 SNW1 SNX1 SNX11 SON SOS1 SP1 SP100 SP3 SP4 SPAG1 SPAG9 SPEN SPG21 SPTBN1 SRCAP SREK1 SRF SRP72 SRPK1 SRPK2 SRPRA SRRM1 SRRM2 SRRT SRSF1 SRSF2 SRSF3 SRSF4 SRSF5 SRSF6 SRSF7 SRSF9 SSBP3 SSBP4 SSRP1 STAU1 STAU2 STIL STIM1 STIP1 STK24 STK26 STMN1 STRAP STRN3 STT3B STUB1 STX18 STX4 SUDS3 SUGP2 SUMO1 SUPT5H SUPT6H SURF6 SUZ12 SYMPK SYNJ1 SYNRG SZRD1 TAB3 TACC2 TACC3 TADA3 TAF1 TAF12 TAF1L TAF2 TAF3 TAF4B TAF6 TAL1 TANC2 TASOR TBX18 TBX2 TBX3 TCEA1 TCF12 TCF20 TCF4 TCF7 TESK1 TEX2 TFAM TFDP1 TFE3 TFG TGIF1 TGIF2 TGS1 THOC1 THOC2 THOC5 THYN1 TICRR TJP2 TLE1 TLE3 TLE4 TLK1 TLK2 TMF1 TMX1 TMX4 TNIK TNIP1 TOE1 TOP2A TOP2B TOX4 TP53BP2 TPD52L2 TPMT TPR TPX2 TRA2A TRA2B TRIM24 TRIM28 TRIP10 TRIP12 TRIT1 TRMT1 TRPS1 TRPV2 TSC2 TSR3 TSSC4 TTC1 TTC28 TTK TUT4 TWF2 TXLNA TXNRD3 U2AF2 U2SURP UBA1 UBAC1 UBE2O UBE3A UBE4B UBL7 UBN1 UBN2 UBQLN2 UBR4 UBR5 UFD1 UHRF1 UIMC1 UNG UNK UPF2 USO1 USP9X UTP18 UTP20 UTP3 VAV2 VGLL4 VPS35 VPS4A VPS4B VPS50 VPS51 VRK3 WAC WAPL WASF2 WBP11 WBP4 WDCP WDHD1 WDR33 WDR4 WDR43 WDR44 WDR55 WDR62 WDR70 WDR74 WDR75 WDR77 WDR81 WEE1 WIPF3 WIPI2 WIZ WNK1 WNK2 WNK4 WRN WSB1 WWP2 XPC XPO4 XPR1 XRCC1 XRN2 YAF2 YPEL5 YRDC ZBED4 ZBTB3 ZBTB48 ZC3H4 ZC3H8 ZC3HC1 ZCRB1 ZEB1 ZEB2 ZFP91 ZFPM1 ZFPM2 ZFYVE19 ZFYVE28 ZGPAT ZHX1 ZMYM2 ZMYM3 ZMYM4 ZYX ZZEF1 ZZZ3
